Paper: PMC12323667
Gene lists read by software from the paper's tables and supplementary files (Rummagene). Names were converted to human gene symbols, whatever the organism studied; row order is not kept.

Column: spectrum.03241-24-s0001.xlsx-Table_S3-Unnamed_48
Genes (6): GLYAT TSHZ1 GGT1 CAT TAT ATM
